Paper: PMC3826032
Source: Rummagene, which extracts columns of genes from supplementary tables. Genes are given as human symbols even where the study used another organism, and not in the table's order.

Column: leu2013135a.nxml--Direct_TPG
Caption: , SMAP1, TET1 (2 × ) and TOP3A). All these data are summarized in **Table 1**  Overview about all investigated TPGsAFF1/AF4MLLT3/AF9MLLT1/ENLMLLT10/AF10ELLPTDMLLT4/AF6EPS15MLLT11/AF1QSEPT9SEPT6MLLT6/AF17AFF3/LAF4TET1PICALMABI1CASC5MYO1FSEPT5ACTN4FLNAFOXO3CEP170BMAML2SEPT11TNRC18ABI2ACACAAFF4/AF5AKAP13AP2A2ARHGEF12ARHGEF17BCL9LBUD13C2CD3CASP8AP2CBLCEP164CREBBPDCP1ADCPSFNBP1GAS7GMPSKIAA1524LAMC3LOC100131626BTBD18ME2MYH11NEBLNRIP3PDS5APRPF19RUNDC3BEEFSEC/SELBSEPT2SMAP1TOP3AVAV11p13.11p32 (EPS15)9p13.39p22 (MLLT3/AF9)11q2311q23.311q2421q22Xq26.3 (CT45A2)Sum
Genes (49): ABI2 NRIP3 KNL1 C2CD3 NEBL FOXO3 FNBP1 ELL MAML2 PRPF19 BTBD18 TET1 SEPTIN9 ME2 FLNA AP2A2 CEP164 LAMC3 GAS7 MYO1F DCP1A BCS1L ARHGEF17 SEPTIN5 ABI1 PICALM CIP2A CASP8AP2 MYH11 DCPS CREBBP EPS15 RUNDC3B CEP170B ARHGEF12 BCL9L ACTN4 SEPTIN11 ACACA PDS5A CBL TNRC18 SEPTIN6 AKAP13 BUD13 SMAP1 VAV1 GMPS TOP3A
